Paper: PMC7150899
Source: Rummagene, which extracts columns of genes from supplementary tables. Genes are given as human symbols even where the study used another organism, and not in the table's order.

Column: pharmaceutics-12-00219.nxml--Code
Caption: On average, the percentage of yield was 94.87 ± 2.11% (**Table 2**)  Effect of voltage (kV) and flow rate (mL/min) on bead size, sphericity factor and encapsulation efficiency (n = 3, mean ± SD)WetF1F2F3F4F5F6F7F8F9
Genes (7): ATP5PF F2 F3 F5 F7 F8 F9
